Paper: PMC9307617
Source: Rummagene, which extracts columns of genes from supplementary tables. Genes are given as human symbols even where the study used another organism, and not in the table's order.

Column: 41467_2022_31879_MOESM9_ESM.xlsx-NeotenicAxolotl_GRNs_nodes-Unnamed_0
Caption: gene modules in tissue remodeling beyond the gene expression level (Fig. 7; Supplementary Data **6**)  Supplementary Dataset 6
Genes (823): ANXA6, DAO, RPL31, ATG2B, TMOD2, MPDZ, EGR2, MYEF2, PKP1, MED13, TKFC, CD248, SPTLC3, BUB1B, KL, ZNF609, ARRB1, ILF3, LCP1, SLC13A2, TMEM100, CTRL, PPP1R9B, PLAT, GJC1, PDGFRA, VAT1, FLI1, LSAMP, LTA4H, SUV39H1, KCNK17, APCDD1, RBM47, CFP, PLEKHO1, RGS14, HACL2, TAGLN, SGCB, APOLD1, C1R, FMNL3, ITGA5, MYO1D, EBF2, ANO9, PNPLA3, CA9, CHP2, CCN2, PCDH12, WBP2, SRSF9, SRMS, EFCC1, PTPRZ1, ABCC2, SFRP4, THBS3, TNS4, SH2B3, CACNA1G, TEK, CLCN2, ZDHHC8, MAOB, PI15, PXDC1, SLC66A3, ENG, ACAD11, PLA2G3, GALNT16, DPYD, SLC34A2, BCL2L15, CELA1, RPL10A, MISP, F10, RHOG, RASGRP3, CNTN1, MMP16, GCKR, A1CF, PLK1, ENPP2, MAU2, SIGIRR, HEG1, SCCPDH, PTX3, HSPA12B, CDX2, PHF21A, HSF5, MMP19, ITGA11, PTPRB, CCDC85B, SLC18B1, CLEC11A, NHERF1, GIGYF1, TBX5, SCARA5, KLKB1, GPM6B, LAMB2, OGN, ZEB2, LGALS2, HTRA3, CCNA2, RPS11, AKAP12, SDSL, CDON, LDB2, PPP6R2, CLSPN, DENND5A, CDX1, CDK1, OLFM4, CDC50B, TMC8, CHRDL1, ITGA3, TMPRSS2, RGS18, NOVA1, WSCD2, RFTN2, COL6A2, ISM1, MEOX1, MPP1, PCDH19, ITGA7, ENTPD1, SLC51B, NAAA, TAGAP, COX4I2, ITGA8, CELA3B, USP34, PALD1, TTC36, CHAD, CD79B, ADGRA2, ADIPOR2, USH1C, JAM2, COL5A2, AQP8, GIT2, CROT, APOA4, TIMP3, SACK1F, PDGFRB, MASP1, THBS2, CAPNS1, PHYH, HNF4G, CHD9, AGMO, MXRA8, RPL7, ADAMTSL4, IL16, PREX2, UBE2C, AGR2, GATA6, VMAC, NCOA2, UPF3A, KAT6A, ACKR5, DLL3, SLC48A1, MEF2C, SOS1, MATK, CA5A, GPRC5B, COL6A3, ANGPTL1, CERS3, SDC3, SIPA1, RUNX1T1, QRICH2, KY, LUM, CLEC3B, COL12A1, GINS3, AOC1, STAT4, PLEKHN1, OLFML3, APOA1, CIDEC, HYKK, CADM3, ACP3, LVRN, B3GNT9, EMID1, LAMB1, PKDCC, TGFB3, SYNM, CPT2, FZD2, MFAP4, ETV2, TWIST1, DGAT2, SLIT2, FAT4, HDAC4, CALB1, DICER1, VEGFC, MEIS3, LRRC32, GBA3, SMPDL3B, SFXN1, RNF128, ATXN1, LMBR1L, RBBP8NL, MMRN1, GDPD4, CRISPLD1, SACK1B, EHD2, ANPEP, TAT, SELENBP1, ZBBX, ITPR1, TMEFF1, ABCC9, NRN1, CCDC159, CPZ, FAM43A, CPA1, SERPINB5, RPL13, CYBB, FLNC, ADAMTS13, LAMA4, P3H4, UPK1B, AADAT, RICTOR, SEMA3E, SYBU, RBPMS, COL4A2, CRACDL, TMEM119, APLNR, COL16A1, TM4SF5, JUP, DDR2, HELZ, SORCS2, SULF1, CYP39A1, MYO1A, LTBP3, ST3GAL6, APOA5, JAM3, TBXT, RUNX3, ABI2, NTN1, ACE, CHIT1, ADAMTS15, LPIN3, SSTR5, NLGN1, GGT1, ELK3, HYAL4, RPL13A, DOCK10, EMP3, TXNRD1, CDH26, ZMYM2, DENND4A, TNS1, S100A1, OTOP2, NFAT5, TMEM82, PEX5, MEOX2, GATM, MBD1, TOR1AIP2, SMO, BMP1, FLT1, P3H3, DSEL, SEMA3G, CLDN2, CD300LD, LMOD1, FBXO47, BRWD1, WNT10B, EHMT1, LAT2, AURKB, MYOM1, SLC25A20, COL11A1, GLTPD2, GRHL2, FKBP9, PAQR9, ACO1, MMP23B, EPHB1, FBN3, SPOCK3, VIL1, ALDH8A1, HMCN1, ADAMTS4, HEXD, DHRS4, ADAMTSL2, IGF2, MME, DAB1, ETS1, PPARA, R3HDM2, DBF4B, HGD, ANGPTL7, KDR, LAMA1, MYO15A, ARHGAP31, ALPI, ADAMTS2, ABCG2, CAV1, VGLL1, MTSS2, ABCA6, LYVE1, CRACD, PTER, FBLN1, ST8SIA4, EDC4, EEF1B2, TMEM150B, ABCD3, TMEM200A, FBN1, GNAZ, FAM171A2, TOP2A, PRSS1, XDH, GATA4, ERCC6L, ADRA1D, DGAT1, SELENON, CAST, BMP5, NCF4, SLC25A10, PROSER2, CPXM2, SERPINE1, MAP7D2, PLXND1, CD34, MYO18B, NES, TM6SF2, STEAP4, ADM2, KIF9, MMRN2, CEP57, NOSTRIN, AGTR1, CYB5R2, SLC5A6, HNRNPAB, PERP, SUSD2, KANK3, CDH5, PPP1R16A, HMGCS2, PSTPIP1, COLEC12, SRPX2, SLC39A5, RPL8, SLC31A1, PFKL, ITGB8, SLC46A1, SELE, COLGALT2, SNCAIP, TAB3, MYH10, ACVRL1, GPD1, COL8A1, COQ6, CCDC80, TGFB2, BCL6B, CERS6, APLP1, TRPM7, BANK1, PCOLCE, RHBDL2, ZNF750, CALML4, DNAJB4, ASH1L, RELN, KLF12, STRA6, R3HDML, CHD5, HNRNPD, ZC3H3, CLDN1, LMO4, AHCYL1, PTGIS, MALL, RASSF6, CILP2, ERG, SASH3, PRX, NCOA5, ANGPTL2, LAMC1, AHDC1, SHMT2, HES2, FSTL3, APLP2, EPHA7, KANK4, RUSC2, TMEM135, ANXA13, CD93, CAVIN2, DIO3, PGLYRP1, KDM6B, CRISPLD2, ROR1, G6PC2, RBMX, PLVAP, SEMA3D, LTBP1, FERMT2, ATP8B1, NUSAP1, SLC67A1, TFAP2A, LPAR1, SOD3, GPR153, PECAM1, FAM20A, SIK3, EFEMP2, RPL18, SORD, FKBP6, VSIG8, MATN2, LIN28B, C6, ABI3BP, RFX4, SOX18, KAZALD1, AMN, DCBLD1, ITGB3, ALDH1A2, ABCD4, ECI2, SLC7A7, RBMS3, NID2, DEDD2, SCD, CLEC19A, NPR1, AGMAT, TBC1D10C, CD109, CALD1, MAGI2, SNAI1, DNAJC22, RAMP2, TMEM37, EHBP1, SLC5A9, ABTB2, KMT2A, ZBTB11, P3H1, CELF2, CMTM5, LOXL2, CD5L, KCTD9, PODN, IL20RB, FKBP10, PHF19, FGR, CHPT1, PRICKLE2, ALDH1B1, COL8A2, NCKAP1L, NQO1, CHST1, FBN2, HSD11B1, VILL, PROS1, SLC24A3, ELMO1, DENND2B, EMILIN3, GRHL3, RETSAT, FAXDC2, PRRX1, EMILIN1, EPHA8, MDK, ZNF536, PLA2G12B, FSTL1, SRCIN1, SLC3A1, PEX11G, FBXL7, HDAC5, PRDM5, APOH, SERPINH1, DCLK2, TP63, ABHD6, PIP4P2, COL21A1, CA14, KHDRBS3, GNAO1, BNC2, CUBN, LTB, CFL2, FERMT3, TRAF1, ATF7, GAMT, PIGR, HNRNPH1, JCAD, APOB, AEBP1, PCDH18, NDNF, ATL1, ACOX1, TPX2, RRM1, FOXM1, KIF26A, CREB3L1, DACT1, LRRC15, DDC, MMP2, KIF22, HSD17B13, BCHE, BPTF, MINDY4, PODXL, MRC2, SPON2, EVA1B, SLC2A2, SLC27A2, SPATS2L, FAM110B, TIMP2, BCO1, PEX5L, EHHADH, PPFIA1, FADS2, PCDH17, EPHX2, VWA5A, SRD5A2, GK, BGN, TSPAN7, NOS3, ADGRL4, MMP14, DCHS1, FADS1, DCN, RGS7BP, MAMDC2, TDRD6, ENPP3, SEC24B, NRK, FAM178B, S100A13, G6PC1, DSP, CCBE1, MBNL1, ATP10A, AMT, AURKA, ADAMTS3, TEX2, VWF, SCRG1, RAB29, STAB1, TKT, CD36, TBC1D9B, LAYN, XPNPEP1, CIDEB, UGT2B17, S1PR1, EBF3, MITF, MEP1B, DPP4, ASZ1, RPL7A, PEA15, LIPH, LEF1, ACOX3, SYNPO2, REEP6, RAMP3, MYO1F, SRSF3, CLDN11, DLC1, GDPD2, DNAJC13, SLC15A1, CAVIN1, CPAMD8, PKD2L1, PYROXD2, CORO1A, FAM110D, ACMSD, OLFML2A, HNRNPM, TNMD, AOC3, SLC13A1, STON1, SEC24A, ICAM5, RPS27A, ITIH5, KHK, RBPMS2, TMPRSS13, SEMA3A, PGPEP1, RPS10, SFRP2, EGFL7, SYDE1, FN1, WFDC1, BDKRB2, MCAM, GRB7, AFF3, NCF1, NR0B2, MYO7B, RASL11A, CETP, POU2F2, EBF1, FBLN5, TRA2B, KERA, STXBP5, IYD, PDZRN3, PM20D1, STYK1, CHL1, EPHA5, CREB3L3, NIPSNAP1, RPS15, SPON1, MTTP, NPC1L1, TFAP2C, LGALS9C, GULP1, PANK3, NAALADL1, TNS2, MAEL, STX19, CENPF, OSMR, RPL27A, SLIT3, TBXA2R, RAD21L1, CYSTM1, ENPP7, KPNA2, RBKS, CNN3, VSIR, CTRC, RPL18A, IGSF10, LPAR4, UNC93A, MELTF, ZNF831, UPK1A, SHANK3, ACSL5, SDC2, ASPN, OLFM1, SLC5A1, NAV3, TGFBR3, PDGFD, PAX7, ABCC10, SH3PXD2B, TNFAIP6, PDGFRL, SLC23A1, PTGES, MTMR3, UGT8, IKZF3, PLA2G1B, CDH6, STMN3, DBN1, SCNN1B, FST, CLCF1, FA2H, EDA, TMEM97, ANGPTL8, DLK1, PTPRC, CALU, EMILIN2, GUCY1B1

Column: 41467_2022_31879_MOESM9_ESM.xlsx-MetamorphosedAxolotl_GRNs_nodes-Unnamed_0
Caption: gene modules in tissue remodeling beyond the gene expression level (Fig. 7; Supplementary Data **6**)  Supplementary Dataset 6
Genes (2030): CUL4A, IMPDH1, ANKRD13A, ZNF276, NME5, ANGPTL6, WEE2, EIF4G1, WDR26, HSPBP1, PDZD4, YY1, CRIM1, PDE7A, ANAPC4, NQO1, PSPC1, GLI3, HSF1, ARID3A, PHF1, VIL1, ULK2, FRMPD2, CENPL, DNAH3, FAT4, RPL35A, ACTR8, ENPP7, RCC2, SLTM, METTL22, PSMD12, ANGPTL1, SLX9, GOT1, WWP2, CEP120, DRC5, DCUN1D4, MAML1, CHD5, ASPN, RGP1, MXRA8, DNAH6, TEKT4, FBN3, HAT1, ANGEL2, MINDY4, LANCL1, WSCD2, GINS3, RSPH1, CFAP92, CEP78, PRDM5, CCNH, FAM193A, RPS7, YBEY, VPS4A, LAMA4, ARL2BP, DNAAF6, P3H4, HNRNPH1, LRRC52, DIS3, SECISBP2, ACBD6, UBXN6, LRRC72, IFT172, SETD2, PHC3, ELMOD3, ANKRD39, SRSF4, DNAJC22, ANKMY1, CFAP91, EEF1B2, IRGC, PCMT1, ANAPC5, ABHD17C, CCDC18, TMEM82, IGSF10, ATOSA, CD109, POC1B, RAB17, SLC4A4, TEX9, PTX3, NUP35, CFAP74, DKKL1, DNAJA3, CDCA2, TXNRD2, DYNC2H1, MYL11, TEX14, CKAP2, CCS, CFAP184, RAD21L1, CCSAP, ABCA6, POLQ, PCGF5, APOB, SLC25A30, CCPG1, NECTIN4, MTCH1, BIRC6, ANKAR, SYCE2, EBF3, LRMDA, DCAF6, FBXW10, LRRD1, GLTPD2, IFT81, DPCD, WDR31, ACTA2, GPA33, LSM2, NOL8, CCN2, RPL7L1, KIF17, PAX8, HLA-C, RPS10, PRDM2, TRARG1, CLPB, MMACHC, STYX, RHNO1, KIF20B, KIF20A, PRC1, DLEC1, TARDBP, RELN, NR0B2, NR6A1, USP42, CLDN7, PUS7, DUSP16, ADGRB3, FDX2, PNISR, SPATA18, RFX2, COPS7B, RPS6, SLC6A20, WDR93, MINDY3, LUM, NASP, LRRC1, CWF19L1, MMP2, MMP23B, SVEP1, ACE, OGFOD2, PLEKHB1, SCFD2, TNRC6C, RNF212, DNAAF2, SMPD4, SIK3, SNX24, CRTC1, WFDC1, RRP7A, TMPRSS6, PASK, COLEC12, PLXDC2, SPTY2D1, MFAP5, SCAF4, JUP, KANSL2, RPTOR, USP31, TKFC, LCA5, ZNF609, QDPR, RNF128, THEM4, MAMDC2, ABHD11, BIRC5, SLC12A6, CEP135, RRP36, ZCCHC14, SPEG, DLC1, RPS3, NCOA3, RANGAP1, LIN28B, IFT22, HNF4G, MED18, C1QTNF1, KIFAP3, ADAMTSL2, NR2E1, LIN9, KIF6, PSMC3IP, PEX6, ATP8B1, TRIM37, EIF2B2, KIF23, NUCLEOLIN, POLR3C, ECT2L, DAZAP1, PTPRF, GET3, DPP4, THAP9, BCL2L1, SLC30A9, LRRC46, BRD1, MBTD1, CHAF1A, HTRA4, SERPINF1, COL11A1, RAPSN, ATXN10, ACSL5, TSNARE1, STON1, PICK1, VAMP8, DIABLO, TRIM71, CCNF, TOPAZ1, BMP5, LRRCC1, RNF214, RPL17, CRY1, RNPEP, PRSS8, SLC33A2, PUSL1, TAF4, AGBL2, FAM163A, KBTBD12, GTF2A1L, NSD2, DCTN3, TDRKH, NCBP1, RIBC2, AKAP12, TMEM130, TEDC2, POGZ, TANGO6, DCAF7, ITPRIPL1, EGR2, PPIC, ISM1, ZMYND10, RPL4, CUL3, STXBP5, TSSK4, SLC5A1, XIRP1, EGF, RBP4, INCENP, BRD9, MPG, TBC1D31, DIPK1A, UBE2S, RBM12, SLC5A9, ODAD3, CIBAR1, RMP64, VANGL2, DNALI1, TKTL2, SPARC, KLHL41, BSN, ZCWPW1, CEP70, POLR1A, CFAP99, MOGAT3, ENO4, TMEM119, ABI3BP, WASF3, SDCCAG8, USH1C, TBCCD1, COPG2, MTMR3, CCDC185, CIAPIN1, DUSP4, CFAP157, ZBTB44, ZBTB22, CXXC1, VEZF1, ADIPOR2, MPHOSPH8, CD36, PRRX2, RCC1, LTBP1, ECM2, OLFM4, AVL9, MYOG, RPL13A, MPV17, SLC35F4, RPL8, PPM1E, NCOA2, SRSF3, OLFML2A, TEKT3, VWA3A, FXN, UBXN10, NPM1, RPS27A, RYBP, JAK2, MPV17L, ABCC2, PNOC, TULP3, PSMB9, CDON, FRMD4B, ZNG1A, TNNT1, SYCP2, AK2, SPC25, ANKRD52, PFKFB4, SMC1B, LEKR1, ZMYND12, STMN1, LRGUK, GYS2, GK, GTF2H1, CEP126, SPIRE2, EHHADH, ELF3, IFT140, WDR35, LRRC43, WDR47, BBOF1, ARL9, NRCAM, SPAG17, CCDC160, SORCS3, PAX7, MIIP, POSTN, DNAAF4, MFN2, ARMC1, MTX1, PRELID1, ATF1, RIBC1, CLU, CAPS2, B4GALT2, EIF4B, CCDC39, CBR4, DOCK6, RWDD3, MRPL23, USP28, SPATA7, COL12A1, QRICH2, MEOX2, DNAAF19, CHTOP, PAK5, SARM1, FBLN5, C6, AZIN2, UPF3A, PPIL6, CCDC51, SPACA9, IGFN1, PPP1R16A, SLC22A15, CCDC14, RSAD1, RNF38, RBL1, FAM135B, GHRH, SHMT1, GTF3C6, SYT14, EHD1, QTRT2, GDF11, FCSK, WDPCP, DENND4A, SPATA4, EMID1, ARL14EP, TTC12, AGFG2, GRID2IP, CIAO1, MED12, METTL4, DYRK3, POLA2, KIF27, KMT2E, SPOCK1, RAD51AP1, DNAH7, NOL12, NACC2, IQUB, ARL14EPL, EPCAM, WHRN, ICE1, DLG5, TET3, SRPX2, TGFB2, RAB29, TRIM13, HLTF, SLC37A4, COL9A1, CEP41, AHCTF1, E2F5, THOC7, DCAF8, LOXL2, SNX27, PTBP2, DCAF12, INSM1, BRCA2, TRIM36, BUB3, SRPK1, PTGIS, TRIP12, APOA1, TTK, ZNF367, GTF2IRD1, PCNX4, TROAP, ACTL6A, KRTCAP3, DKK3, DNAJC27, MYCBPAP, ZBBX, AHCYL1, TMEM232, SLC6A6, C2CD2, EGFL6, PKD1L1, OSBPL9, DHX36, MTTP, THAP4, PPP2CB, CSPP1, BID, ZNF570, PKD1L2, DIDO1, SAXO4, PRRG2, USP11, CFAP61, RNF146, CNKSR1, TOPORS, E2F8, FSIP1, SPAG6, CALML4, PMS1, AMN, RPL23, MAPKBP1, ZBTB37, LTA4H, ZNF143, FBLN2, CHD9, L3MBTL2, PCOLCE, PIAS1, MAST1, DHRS4, ZNF318, ECI2, TAF2, SFRP1, DYNC2I2, CHCHD6, FANCM, PRRX1, PABIR2, ANKRD55, PPEF1, COCH, MATCAP1, KCNN2, MTA3, GALT, EFEMP2, WTAP, TXNL4A, LMNTD1, FGFBP1, ODAD2, CHPT1, G3BP1, HEATR6, IPO11, CERS5, CCDC78, SPMIP8, TMPRSS13, ADD2, SF1, CIMAP2, ZNF750, ANKRD31, SLC39A5, BARD1, TSN, TOX4, NONO, FBXO47, DSC3, TIMM50, TULP4, BNC2, LUC7L, ESCO2, REXO1, GPX8, MEGF6, RPS25, ADCK5, RPS18, ECD, TMEM8B, PTPN2, RPL21, EMILIN2, ZZZ3, RBM47, SFR1, BPTF, POC1A, HOMEZ, SLC9A5, RBMX2, LRRC42, VAC14, RFX3, OTUB1, DRAP1, PTGR2, RNF40, CFAP58, EMSY, ABHD10, KL, CCNT2, RAD51, CLEC3B, ADGRA1, WDR19, EFCAB10, CARF, HOMER1, KCNG1, N4BP2L2, CFAP65, KANK2, ZFR2, ASH2L, ANGPTL2, BGN, BICRAL, MED26, ANGEL1, CFAP46, PPP6R1, EIF2S3, INTS8, HYLS1, AGGF1, CAAP1, KLHDC10, MATCAP2, TBX19, CAPRIN2, LAMA3, KIF2C, SETDB2, LHB, SFRP2, ATG14, TTLL1, BAG1, HELZ, METTL1, CTU2, PTPRN, CCDC30, TBX5, PGM2L1, OTP, KLHL27, BUB1B, RFX1, PAQR4, MXRA5, BRWD1, GLCCI1, IFT54, FKTN, SLC35F5, KATNAL2, DCN, RCHY1, ZNF451, ZNF592, DNAL1, HPS3, CCN4, DSP, EDRF1, GSAP, RNF41, CLDN4, MSL1, ARID4A, BNIP2, SALL2, POF1B, CLEC16A, ADAMTS2, BCLAF1, FLNC, FUNDC2, PLPPR1, CHAC2, SLC6A1, SLC25A20, TOE1, NUP54, SCX, NES, MYCL, TUBGCP3, BLOC1S6, ERICH6, IFT52, RC3H1, TTLL6, THADA, HDAC10, ZNF45, IFT80, STK40, HECTD1, RABEP1, PLEKHB2, NDST1, ASB7, TOMM70, WDR70, FUBP3, DCLK1, NDST4, ZNHIT3, CRIP3, USP44, SLX4, TTLL7, DUT, WWC1, ECT2, LGALS9C, STRADA, WAC, UCHL1, CWC15, SMPD3, ZNF12, SLC27A2, CAPN15, PSRC1, NFX1, CFAP54, SPG7, ARHGEF16, SPICE1, SLC45A1, ZNF292, TNR, CROT, AK9, SOS1, BBS2, SYT17, PLOD2, CNPPD1, SLIT1, OLFML3, TCFL5, FBXO7, CRISPLD1, ZNF512B, GNPAT, MIER1, CHAF1B, ATF7, NCAPG2, EPG5, TDRD10, CARD14, DNAH17, AAAS, EIF5A, PSME1, OMD, STOM, TDRD5, RSPH10B, PMFBP1, MEIOSIN, KAT7, LRRC73, UNK, DAO, RAB11FIP4, CCDC15, PKP3, RACGAP1, GRAMD4, ZMYND11, SH3GL3, SIN3B, FAM227B, FOXH1, BBS7, E4F1, ROPN1L, MYEF2, MEP1B, GATAD2B, XRCC3, CELSR3, AXDND1, MEX3D, RSPH3, CATIP, SPAG5, R3HDM2, RICTOR, SBNO1, BTBD18, LRATD2, ZFC3H1, PEX14, RPL27A, TBX18, DNAH10, STXBP5L, CEP43, TAF1, FKBP10, SPOCD1, SCRG1, TBPL1, CLYBL, PKNOX2, RTKN2, TEDC1, PTPA, TERT, LAMA2, IK, SYNM, ZFAND4, GAMT, PTBP1, ABCA13, ATRIP, SYMPK, AMN1, HHATL, IRAK1BP1, BTBD16, DDR2, PPP1R1A, NID2, UHRF1, CFAP45, PPHLN1, DHTKD1, HSPBAP1, RPS3A, CLOCK, DPH6, DGUOK, PRUNE2, SOCS7, MED13, SUV39H1, CTF1, NAA20, MEOX1, U2AF2, MDH1B, CEP63, SLC18B1, RCN3, MYNN, CCDC106, RBBP6, LRRC34, PKP1, SDR39U1, KNL1, IFT56, ARL6, RPS23, DGCR8, DNAI3, NAP1L4, RCOR2, DNMT3A, LIN37, CASP8AP2, FAM120B, SNAP91, SCN5A, TTC29, PHF14, BRIP1, MATN2, BRSK2, TMEM97, ZNF513, BBS1, VPS9D1, TOM1L2, RBM42, ELAVL4, EPHX2, RPL6, G2E3, NOTUM, TWIST1, EXOC7, ZNF644, RAD54L2, RIMS1, PHF21B, SRP14, ACO1, SLC34A2, DCAF1, NFAT5, GGNBP2, DNAAF3, CCDC81, TAPBPL, BORA, LMF1, CDH11, MED23, ATP9B, WDR62, RPL13, ZNF385A, CHAD, FBXO43, FAXDC2, NIPSNAP1, TRMT112, BRD10, CFAP100, CPT1A, SYT12, GCKR, SYBU, RMND5B, HDAC4, FKBP8, RAB25, RGS22, WRAP73, TCTN3, BRAT1, EPN1, TNFAIP6, POC5, APOA4, LVRN, RNFT1, RNF168, CLDN2, ERCC2, UBLCP1, WRAP53, LARP4, SP9, RPL10, PDZD9, SLC13A2, L3MBTL1, MND1, GDPD4, SKIL, LRTOMT, URB2, ARHGAP19, EPHA1, COL27A1, PLK4, CDK10, SCEL, DAXX, SYCP3, EMILIN1, DZANK1, HNRNPM, ANKS1B, IRF6, CALCOCO2, ADRA1D, TRIM59, TP53BP2, ASZ1, ATXN2, SACK1F, ATP8B2, TEKTL1, ZMAT3, COL5A2, FKBP4, TP53BP1, GOLGA2, OCA2, B9D1, NUF2, SMARCC2, UNC80, PSMD2, TPGS1, MAK, XDH, CCSER2, FUT3, GABBR2, SRRD, EEF2, SEPHS1, PHACTR1, NXN, GUCA1A, UNC45B, SULT6B1, CAPN10, IFT43, ATP6V0A4, GATD1, MAD2L1BP, CENPT, ADAD1, CIMAP3, SHCBP1L, COL6A3, FA2H, KISS1R, MYOM1, CELF6, ENTR1, GIGYF1, PPID, CDH26, CFAP53, NEXMIF, DMXL2, APEX1, PYROXD2, KATNAL1, CELF3, TM4SF20, SCRN2, SERINC3, MMD, RTN1, HOOK2, MAD2L1, INTS2, DHX35, AKIRIN1, PODN, CYP2D6, UGT8, LRRIQ1, TRPC4AP, TYW2, MYL3, UPRT, AXIN1, TATDN2, FAM221B, TONSL, NPHP1, KIF22, TMEM100, DYNC2LI1, ZC3H3, SERPINE1, NOLC1, CCNE2, MPND, ADGRA2, PEPD, LRRC61, LZTFL1, MAP9, CEP83, CWH43, SPATS2L, BTBD10, LAMB1, RYR2, CDX1, MORN5, COL6A2, EFHC2, CLSPN, RPL24, ZNF488, SRSF10, KLHDC1, KLHL12, TMF1, ACAN, VRK1, MEIOB, POLN, LRRC27, AP1S3, RSPO3, ATG4B, CDK19, TOP2A, DYNC2I1, DRC11, PTPRT, NEURL1, CILP2, LRRC71, SCML2, PPM1D, NPM2, POLR3GL, FKBP6, HTT, PIP4P2, MAU2, RNASEH1, WDR88, LAD1, DNHD1, RPL31, RAD50, PLA2G12B, CDC14B, SETX, MTCH2, THBS2, TENM1, TSPAN15, THRAP3, WSB2, AURKA, EXOC6, ZC2HC1C, BRD7, SLC23A1, FOXM1, AFG3L2, CDK1, CCDC83, CMTM5, UBE3C, DYDC1, G6PC2, FBXO28, KIF3A, EDC4, HIRIP3, DNAH8, ALDH8A1, PRDM11, CHD6, MZT2B, MTBP, TRIM69, CDS2, PDS5A, ANKRD45, DECR2, QRSL1, SMG7, SLC3A1, CDH7, GDPD2, CCDC171, ZNF280D, RITA1, ZNF148, ORC1, CFL2, KAT6B, TTLL5, TNC, TEX26, SMARCAL1, ATL1, COL9A2, OLFML2B, ATRX, CREB3L3, ANXA13, KIF5A, VTI1A, CDH1, CEP57, RPLP0, GPR143, GATA6, CAPS, SPATA16, STMN3, PAPOLA, SUN1, MAL2, LIG1, GAP43, AHNAK2, CCDC180, PIGL, C1QTNF3, TPK1, HUS1, PRMT5, GGACT, DPYSL2, RFX4, PRKAR1B, ANKRD9, NDRG1, TGFBR3, PCLAF, TBC1D5, AFTPH, PPP6R2, HSPA12B, DNAJB13, CCNA1, AGAP1, CDH13, CDC25A, CFAP206, MMP16, KIF11, NRAP, NDC80, ENTREP3, NCAPH, SNAPC2, AOC3, AHI1, PFDN4, DAGLB, SHCBP1, DEGS2, LRRC49, EIF3B, FSTL1, JADE2, EAF2, ARHGAP39, YLPM1, PHF20L1, FBXO25, CEP250, TMEM67, HTRA1, CENPM, TRAIP, CCDC40, EVPL, FN1, EFR3B, MCM8, SSX2IP, PROCA1, LCORL, AQP11, MGA, HPDL, CLEC19A, OPA1, MBD1, FLRT3, REXO5, RBM27, OBSL1, TMEM184B, DEDD2, MMS19, CFP, CSMD2, FAM151B, ZRANB2, CCDC34, FBXO38, CCDC148, DECR1, FBN1, DNAH1, HNRNPC, AGR2, TMEM71, THBS3, ANO9, CCDC13, TTI2, CHMP4C, IPMK, LHCGR, FOXP2, CFAP161, MRNIP, NOSIP, E2F1, EFR3A, SUGP2, RNMT, NUSAP1, DNAI4, ADAMTS13, LRRC8B, APOO, MYO18B, MYO1A, STIL, IQCB1, SMC4, MTFR1L, XPNPEP1, ANKRD2, AGBL3, FYTTD1, MSL2, NCAPH2, LENG8, AKIRIN2, CDKL1, RNF25, ATG2B, MEIKIN, RCOR3, METTL25, DACT1, TBX4, ERCC4, PDGFRB, SLC7A10, HSPH1, POU2F1, LCLAT1, RRM1, NRDE2, FNDC1, COLQ, ZNF414, DTD1, FERMT2, INTS4, MDH1, CACNA1S, HNRNPAB, ACTN2, NYAP1, DNAJC16, CAMKK1, ABCD2, EBF2, RERGL, GRIN2B, USP34, DCUN1D3, COL8A2, SENP1, FAAP24, A2M, COL3A1, RBM10, SCN8A, KLF5, KPNA2, SEC31B, R3HCC1, PSMB7, SLC2A2, VPS54, TEPSIN, TRIM29, KARS1, MIGA1, PDGFRA, ADAMTS15, SRPK3, MBD3, FAM78A, CARMIL2, JOSD1, CDCA7L, ANKRD26, KIRREL3, RBM39, DDX43, RPP38, ACOX1, RSPH9, UBXN2A, CFAP70, GRB7, WIZ, GPAT2, ACSL3, FGFBP3, GMEB1, EPHA8, ATF7IP, TERB2, ARMC2, AGMO, RMI1, PIP5K1C, GLT8D2, BRD4, BRDT, NUP62, JARID2, ASPM, NUP42, EFHC1, SULF1, FBXL16, BOC, TNKS, ARHGEF18, PAXIP1, MYBL1, FBXO24, GOLGA1, CNKSR2, GLB1L2, CCDC80, MAEL, NCOA5, LGALS3BP, TBCD, WWP1, SMG6, HDAC5, ACAD10, SORD, SOD3, PAXBP1, UBE2C, RPL22, NPHP4, NUDT9, TIMP2, FLACC1, PRP4K, PCDH18, TRAF2, PCNX1, SYCP1, GPR135, GPRIN1, CLTC, RACK1, DSG2, POLD2, EDA, ZFR, MEIOC, TNXB, PSME4, PM20D1, CFAP119, KIF26B, FGF13, TAOK1, ERI3, CDC25C, TPX2, SIGIRR, CIT, MAPK15, KIF9, NUB1, NOAZFP, JAKMIP1, TDRD6, KIAA1958, SRSF9, KAT2A, POM121, TMEM37, USP49, DGKD, EFCAB11, CENPF, GEMIN2, ACAD11, SMARCB1, NOS1, PCM1, CIDEB, DNAJC13, THTPA, GRIA1, TSGA10, GTSE1, RPL7A, CEP97, MVB12B, CSRNP2, TRIP13, SEMA3E, SNAI2, IQANK1, TDRD9, MADD, NSUN7, SLC67A1, EWSR1, DEUP1, PADI2, GCFC2, RYR3, RNF216, TDRD1, GIT2, ATAD2, UBE3B, NAT1, SMU1, SETD1A, AKAP14, BCO1, ELK1, ZIC5, TRIM24, ARB2A, PIK3CA, EMC3, ZC3H13, CUL4B, DLG2, OVCH2, MTX2, NELL2, DHX30, QSER1, PLD6, QPRT, CILP, FBXO48, RPL12, SPDYC, AFG2A, DNAJA4, RANBP10, OFD1, MAOB, CLINT1, IYD, IFT57, KRCC1, STRA6, RCBTB2, KDM5C, NEK2, LRRC45, CTHRC1, STKLD1, ZC3H6, DCP1B, SCARA5, DDX20, KIF4A, FUT9, COMTD1, DGCR2, TICRR, BBS4, DCTN6, SLC7A7, STX1A, RBMX, GPR75, DHX40, OCIAD2, FANCC, ANPEP, DBF4B, OGN, VMAC, THOC2, NEURL2, COL16A1, LRCH2, EEF1A1, EPS15L1, CDH18, CSNK2B, TBC1D7, TTBK2, SGO2, MAGI2, PTPMT1, KIF1A, SLC35H1, P3H3, ODF2, RBBP7, PAQR8, TBXA2R, DLGAP1, PACRGL, LRRIQ3, AEBP1, YBX2, TBC1D19, FRMD5, AANAT, STX7, ENKUR, ZBTB43, GON4L, CCDC63, DAW1, TUBGCP4, SLC25A42, HSF5, ANKEF1, TASOR, PACS1, MPRIP, EFCC1, ZFP91, SANBR, SFI1, USP19, RPL26L1, VWC2L, GRIN2A, GPRC5A, VIRMA, RANBP3, MTREX, NPAT, DDX6, ABHD12, CFAP52, PMPCB, MAP2K7, NDUFAF5, CCDC150, SAXO6, ASTN1, EXD1, TAB3, NXF1, GLIPR1, DRC4, DCTN2, IPO4, HYDIN, CACNB4, ACTN3, CDK8, CEP20, HIF1AN, PHYH, FAM177A1, CLVS1, LPIN3, KIF26A, UBXN11, CHP2, RPL11, CIMAP1A, CACNA1C, DCAF5, NUP133, TSPOAP1, PCF11, WWOX, TMEM150B, GRHL2, ANXA1, RFTN2, SRCIN1, CCNO, ANKRD46, CNOT4, PSME2, FNDC11, BCL2L14, DCAF17, MDP1, PAFAH1B3, KHK, EHMT1, SLC51B, WDR27, RPS2, EFHB, RPRD1A, OSBP2, GK5, FBXL13, KATNB1, GAL, RBM12B, NT5C, PPFIA1, ELAVL2, NEK11, HDAC6, RORA, ALMS1, RPL18, LHX9, KANSL1L, SLC61A1, KAT6A, YTHDC2, ANKIB1, MTUS2, RAB11FIP3, KMT2B, NAAA, UBR3, SYNE3, PFKL, PSMC6, SUN2, SH2B1, MRC2, DNAJC4, PLEKHH2, RFX6, CEP76, DPF2, MYL4, SFXN2, FANCD2OS, ACY3, ADTRP, EPS8L1, CCDC27, SH3BGR, DSCAM, F10, TCP11, RPL10A, AMBRA1, DCTN4, KY, ALKBH1, ZNF217, LPCAT3, DCBLD1, MKLN1, ASH1L, ASPA, AMZ2, LRRC23, RANBP9, NME9, TAGLN, FBN2, SMC6, CUX2, KANSL1, MFF, DBN1, PRMT9, FAM178B, MCF2L2, MTURN, MAP2, A1CF, MKI67, FXR1, NEFH, AADAT, PDGFD, UPF2, SLC13A1, FAM180A, CEP192, LAMB3, PAQR9, SEMA5A, LRRC36, TTBK1, RIPPLY1, KLHL10, PHF21A, PIWIL4, FBF1, PPP2R3B, VCPKMT, SPSB2, MPPED1, CCDC142, KPNA7, ARMC9, MAD1L1, CCDC92, TM6SF2, F2RL1, CEP164, ASRGL1, ERICH2, GPR161, F11R, GAPDH, GRIN1, KIAA1614, RPS15, LRRC18, CDX2, ACTR1A, ERCC6L, CFAP97, KCTD7, UBE4B, NAF1, PCSK4, CCDC159, ZC3H7B, NMT2, UBR2, MELTF, KANSL3, ITGBL1, GLRA2, TYK2, DNAJC7, ADAMTS4, CNMD, SEC24B, PRKACA, ALDH1B1, ADGB, RPL28, ICE2, OSCP1, HNRNPD, HNRNPH3, SLC10A7, TNK1, SEC14L2, TMEM106C, INPP5E, SLC35D2, DCP2, TMPRSS4, OTUD7A, SRPK2, FAM184A, VPS13B, RSRC2, SLC15A1, RPS24, IQCH, RNF115, TJP3, RABGAP1L, CBX3, PRPSAP2, ASB5, NRBP1, UBR4, ZC3H4, NOVA1, SLC43A2, RAVER2, GRB14, SIRT1, RAD17, NCBP2, CCDC157, CTDP1, LOXL4, SNAI3, TRDMT1, MNS1, SRCAP, CNTN1, SPAG16, EREG, PELI3, SUV39H2, PDGFRL, C2CD5, SYCP2L, RPGRIP1L, DPF1, NEO1, PEX5L, CEP290, APOA5, RNF207, CACNA1H, TRA2B, STX19, CDC40, LGALS2, UBN2, EFCAB6, CD248, PSME3, KPNA1, TCTN1, SAE1, GPATCH2, ZBTB41, SUN3, CFAP251, MAPK13, ILF3, UBAP2, NOSTRIN, MYLK4, ABLIM2, DNAAF5, TTC21A, LOXHD1, GRHL3, NCAPD2, HTRA3, TBC1D15, APOH, CDK2, GMCL1, SLX4IP, POLR3A, SLC24A4, IFT46, TMEM237, SPON2, ZNF638, PDE3B, CDC14A, SPRED3, ZMYM2, LRRC31, EFCAB5, HERC3, ABO, TSNAXIP1, MCPH1, TMEM135, MCRS1, ARGLU1, APIP, RALGAPB, EXD3, EHBP1, PRRC2C, UBE2U, AURKB, IQCE, CCDC33, CBLN1, AGTPBP1, MYRF, SWSAP1, DNAH9, IFT88, SIRAL1, KIF24, DNAI1, NUP93, ALDH18A1, TRAPPC11, CENPA, CTPS2, PSMD6, C1QTNF6, TINF2, PPP4R4, RPL7, OTOP2, MPP1, KMT2A, TEKT2, FOXK2, FKBP9, KLKB1, CFAP69, MFAP4, SMARCA1, FANK1, ANGPTL7, RSPH4A, SRMS, CCDC181, MORN3, NAALADL1, ABI2, C2CD3, KHDRBS3, PPFIA2, PLK1, PRKCG, DNAJC9, SPMIP10, ALPI, RPRD2, ZNF536, OTUD7B, TEX36, AGBL5, UBXN7, RPS11, DSCC1, POLR2G, ACP3, RBM45, HAGH, TRPM3, BTBD2, MUTYH, BRSK1, ABCC10, SSRP1, RANBP1, ZNF518B, KLHDC9
